Paper: PMC10950882
Gene lists read by software from the paper's tables and supplementary files (Rummagene). Names were converted to human gene symbols, whatever the organism studied; row order is not kept.

Column: main.nxml-Table_2-Primers1
Genes (16): CCL4, CLDN2, CXCL8, GAPDH, IL10, IL2, IL4, IL6, JAM2, LEAP2, MUC13, MUC2, OCLN, TJP2, TLR2, TLR4
